Paper: PMC6614857
Gene lists read by software from the paper's tables and supplementary files (Rummagene). Names were converted to human gene symbols, whatever the organism studied; row order is not kept.

Column: cmar-11-6061.nxml--mRNAs
Caption: lncRNAs identified above. Finally, 13 specific miRNAs were predicted to target 30 specific lncRNAs (**Tables 2**)  Key lncRNAs, miRNAs and mRNAs involved in the ceRNA networkWNT7AELAVL2HOXC13DIO1POLQCCNE1E2F7TGFBR3CYBRD1BTG2PRICKLE2LRRK2SELENACC2RUNX1T1AKAP12SLC25A25ZFPM2SALL3ITPR1SHISA6FGF2RAB23ZEB1TPM2GREM2TMEM100CFL2MKXEPHA7FAM129ASERTM1
Genes (32): AKAP12, BTG2, CCNE1, CFL2, CYBRD1, DIO1, E2F7, ELAVL2, EPHA7, FGF2, GREM2, HOXC13, ITPR1, LRRK2, MKX, NACC2, NIBAN1, POLQ, PRICKLE2, RAB23, RUNX1T1, SALL3, SELE, SERTM1, SHISA6, SLC25A25, TGFBR3, TMEM100, TPM2, WNT7A, ZEB1, ZFPM2
